Paper: PMC12641719
Gene lists read by software from the paper's tables and supplementary files (Rummagene). Names were converted to human gene symbols, whatever the organism studied; row order is not kept.

Column: proteomes-13-00055.nxml-Table_A1-Protein
Genes (28): ELANE, LAP3, SERPINA9, ADAMTS13, PCSK9, MICA, PDXK, TCN2, ADH5, ADH6, ITIH3, FCRLB, IGFALS, ASAH2, HP, IL1RAP, ECI2, PLAU, CPB2, CD14, DNAJB11, PMM2, IGFBP7, CXCL12, KLK7, SVEP1, SPINK6, MTHFS
